Paper: PMC10270615
Gene lists read by software from the paper's tables and supplementary files (Rummagene). Names were converted to human gene symbols, whatever the organism studied; row order is not kept.

Column: pone.0287328.pdf-3-Functional_resonance
Genes (6): ATP5PF, F2, F3, F7, F8, F9
